Paper: PMC6878991 (part 1 of 3)
Gene lists read by software from the paper's tables and supplementary files (Rummagene). Names were converted to human gene symbols, whatever the organism studied; row order is not kept.

Column: NIHMS1543783-supplement-10.xlsx-Viability-Unnamed_3
Caption: of the four individual siRNAs yield an FDR-adjusted significant difference (Figures 3 and 4A; **Table S7**)
Genes (592): AAMP, AASDHPPT, ABHD14B, ACAT2, ACP1, ACSS2, AHCY, AIP, AK1, AKR1A1, AKR1B1, ALKBH2, ANAPC7, ANLN, ANP32B, ANP32E, ANXA1, APEX2, APTX, AQR, ARID3B, ARIH2, ASF1B, ATAD5, ATM, ATP6V1C1, ATR, ATRIP, ATXN10, BAZ1B, BBX, BLM, BOLA2, BPTF, BRAT1, BRD2, BRD3, BRD4, BRIP1, BTAF1, BUB3, BUD31, C5orf24, C9orf78, CACYBP, CAND1, CASP2, CBX1, CBX2, CBX3, CBX5, CCAR1, CCNA2, CDC45, CDC5L, CDC7, CDC73, CDK1, CDK11B, CDK2, CDK5, CDK6, CDK7, CDK9, CDYL, CFDP1, CGGBP1, CHAF1A, CHAF1B, CHAMP1, CHD1, CHD1L, CHD4, CHD8, CHEK2, CHTF18, CIAPIN1, CKB, CLIC1, CLIC4, CLSPN, CMPK1, CMTR1, COASY, COPE, COPS2, COPS4, COPS5, COPS6, CSE1L, CSNK2A1, CTBP1, CTBP2, CTNNBL1, CTR9, CUL1, CUL2, CUL3, CUL4A, CUL4B, CUL5, CUX1, CWC22, CWF19L1, DCAF1, DCLRE1A, DCUN1D5, DDB1, DDHD1, DDX23, DDX41, DDX42, DDX46, DFFA, DHX15, DHX16, DHX38, DHX40, DIS3, DMAP1, DNAAF5, DNAJA1, DNAJA2, DNAJB1, DNAJB6, DNAJC8, DNAJC9, DNMT1, DRAP1, DSCC1, DTL, DTYMK, DUS1L, DUS3L, DUSP23, DUT, ECT2, EEFSEC, EHMT1, EHMT2, EIF4A3, EIF4H, EIF5A, ELAC2, EP400, ERCC1, ERCC2, ERCC3, ERCC4, ERCC6, ESCO2, EXO1, EXOSC2, EXOSC4, EXOSC9, EYA3, EYA4, FAM111A, FAM50A, FANCA, FANCD2, FANCG, FANCI, FBXO22, FEN1, FIGNL1, FKBP5, FLYWCH2, FOXK1, FOXK2, FOXP1, GALK1, GATAD2A, GATAD2B, GBE1, GCFC2, GINS1, GINS2, GINS3, GINS4, GLO1, GLRX3, GMPS, GPATCH11, GPKOW, GPS1, GRHPR, GSTP1, GTF2B, GTF2E2, GTF2F1, GTF2F2, GTF2I, GTF3C1, GTF3C2, GTF3C3, GTF3C4, GTF3C5, HAT1, HCFC1, HDAC1, HDAC2, HDGFL2, HEATR3, HELLS, HIC2, HIRA, HIRIP3, HLTF, HMBOX1, HMCES, HMG20A, HMG20B, HNRNPD, HSP90AA1, HSP90AB1, HSPA4, HSPA4L, HSPA8, HTATSF1, IDI1, IK, ILKAP, INTS10, INTS12, INTS13, INTS3, INTS4, INTS7, INTS9, IRF2BP1, IRF2BP2, IWS1, JADE3, KAT2A, KCTD15, KDM1A, KDM3B, KIF2A, KIF4A, KIFC1, KIN, KLF16, LARP7, LDB1, LGALS1, LIG1, LIG3, LIN54, LRR1, LRRC41, LUC7L2, MAP2K3, MASTL, MAT2A, MAT2B, MAU2, MAZ, MBD3, MCM10, MCM2, MCM3, MCM4, MCM5, MCM6, MCM7, MCM8, MCM9, MCMBP, MDN1, MED1, MED15, MED20, MED23, MED24, METTL3, MGA, MLH1, MMS22L, MOB1B, MORC2, MORC3, MRE11, MSH2, MSH3, MSH6, MSL2, MTA1, MTA2, MTAP, MTBP, MTREX, MUTYH, NACC1, NACC2, NAMPT, NASP, NBN, NCAPD3, NCAPG2, NCOR2, NELFA, NELFCD, NFATC2IP, NFIC, NME2, NOSIP, NPLOC4, NQO1, NR2C2, NR2F1, NR2F2, NSL1, NSMCE2, NSMCE3, NSMCE4A, NUDT5, NXN, ONECUT3, ORC2, ORC3, ORC4, ORC5, ORC6, OTUB1, PAF1, PAPOLA, PAPSS1, PAPSS2, PARG, PARP1, PARP2, PAXBP1, PCBP1, PCLAF, PCNA, PCNP, PDE12, PDS5A, PFN1, PGK1, PGP, PHC2, PHF14, PHF8, PIAS1, PIAS2, PIAS3, PIAS4, PIN1, PLAA, PML, PMM2, PMS1, PNKP, POGZ, POLA1, POLA2, POLB, POLD1, POLD2, POLD3, POLE, POLE2, POLR3B, PPA1, PPID, PPIH, PPIL2, PPIL4, PPM1G, PPME1, PPP1R10, PPP1R8, PPP4R3B, PRCC, PRIM1, PRIM2, PRKDC, PRMT1, PRPF4, PRPF6, PSMA5, PSMC3, PSMC3IP, PSMC4, PSME3, PSME3IP1, PSMG1, PTGES3, PUS1, PUS7, QRICH1, RACGAP1, RAD18, RAD21, RAD50, RAD9A, RB1, RBBP4, RBBP7, RBBP8, RBM12, RBM17, RBM22, RBM27, RBM4, RECQL, RECQL5, RFC1, RFC2, RFC3, RFC4, RFC5, RFWD3, RNASEH2A, RNASEH2B, RNASEH2C, RNF168, RNF2, RNF20, RNF40, RNGTT, RNH1, RNPEP, RPA1, RPA2, RPA3, RPP30, RPRD1A, RPS6KA1, RPUSD2, RREB1, RSF1, RTF1, RTF2, RTRAF, RUVBL2, S100A11, SAE1, SAMHD1, SART1, SART3, SATB1, SBDS, SBNO1, SCAF8, SCML2, SDE2, SEPHS1, SET, SF3A1, SF3B2, SIMC1, SIN3A, SIX2, SIX4, SKP1, SLC4A1AP, SLF1, SLF2, SLFN5, SLX4, SMARCA1, SMARCA5, SMARCAD1, SMARCAL1, SMC1A, SMC1B, SMC2, SMC3, SMC4, SMC5, SMC6, SMCHD1, SMTN, SMU1, SNAPC4, SNRNP200, SPDL1, SPRTN, SRBD1, SRM, SRP14, SRRT, SSB, SSRP1, STAT1, SUMO2, SUPT16H, SUPT5H, SUPT6H, SYMPK, TALDO1, TBCB, TBL1XR1, TBP, TCEA1, TCEANC2, TCF20, TDP1, TFAP4, TFIP11, THOC2, THOC6, THUMPD1, TIMELESS, TKT, TLE3, TLK1, TLK2, TONSL, TOP2A, TOP2B, TOP3A, TOPBP1, TP53, TP53BP1, TRAIP, TRIM24, TRIM28, TRIM33, TRMT1, TRMT6, TRRAP, TSEN34, TTLL12, TXN, TXNDC17, TXNL1, U2SURP, UBA1, UBA2, UBE2I, UBE2M, UBE2T, UBE2V1, UBN2, UBR5, UGDH, UHRF1, UNG, USP1, USP11, USP24, USP34, USP37, USP39, USP48, USP5, USP7, VBP1, VCP, WAPL, WDHD1, WDR4, WDR48, WDR70, WDR82, WIZ, WRNIP1, XPO5, XPOT, XRCC1, XRCC3, XRCC5, XRCC6, YY1, ZBTB39, ZC3H11A, ZC3H4, ZFC3H1, ZKSCAN8, ZNF148, ZNF189, ZNF207, ZNF24, ZNF280B, ZNF3, ZNF35, ZNF362, ZNF384, ZNF451, ZNF518B, ZNF629, ZNF644, ZNF689, ZNF721, ZNF768, ZNF770, ZRANB2, ZRANB3

Column: NIHMS1543783-supplement-11.xlsx-Sheet1-Table_S8_Lists_of_proteins_with_loss_of_function_phenotypes
Caption: 264 knockdowns resulted in sensitivity to at least one drug and 90 caused resistance (**Table S8**)
Genes (53): AAMP, ANP32B, BAZ1B, BBX, C5orf24, CDK7, CHAMP1, CHD8, CUL4A, DCAF1, DCUN1D5, DNAJB6, ERCC3, ERCC6, FAM111A, FAM50A, FIGNL1, GCFC2, GTF3C3, HDAC2, HDGFL2, MASTL, MED23, MMS22L, MOB1B, MSH2, MTA2, NASP, NCAPG2, NQO1, PIAS3, PLAA, PMM2, POLR3B, PPIH, PPIL4, RNF20, RNGTT, SCAF8, SIMC1, SIX2, SIX4, SRM, TOP3A, TP53, TRRAP, TXNDC17, UGDH, USP24, WDR70, ZNF35, ZNF644, ZNF721

Column: NIHMS1543783-supplement-11.xlsx-Sheet1-Unnamed_1
Caption: 264 knockdowns resulted in sensitivity to at least one drug and 90 caused resistance (**Table S8**)
Genes (33): ANLN, BRIP1, BTAF1, CDK6, CTNNBL1, CUL1, DHX38, DNMT1, FANCG, GMPS, MCM3, MCM6, MCM7, MDN1, MMS22L, PAXBP1, POLA1, PRKDC, PRMT1, RAD21, RNASEH2B, RNH1, SMC1A, SMC2, SMC3, SPDL1, SRBD1, TCF20, TRRAP, TXN, U2SURP, UBE2I, VBP1

Column: NIHMS1543783-supplement-11.xlsx-Sheet1-Unnamed_2
Caption: 264 knockdowns resulted in sensitivity to at least one drug and 90 caused resistance (**Table S8**)
Genes (13): AAMP, CDK1, CHAF1A, COPS2, CSE1L, DHX38, GMPS, MMS22L, POLA1, POLB, SMC2, SMC4, TXN

Column: NIHMS1543783-supplement-11.xlsx-Sheet1-Unnamed_4
Caption: 264 knockdowns resulted in sensitivity to at least one drug and 90 caused resistance (**Table S8**)
Genes (141): AHCY, AIP, AK1, ANLN, ATAD5, ATR, ATRIP, BRAT1, BRD3, CDC45, CDC7, CDK5, CDYL, CHAF1A, CHAF1B, CHAMP1, CHD1L, CHD4, CHTF18, CLSPN, COPE, COPS6, CSE1L, CSNK2A1, CUL1, CUL2, CUL3, DDHD1, DHX15, DTYMK, ECT2, ELAC2, FOXP1, GINS1, GINS2, GINS3, GINS4, GPS1, GTF2F1, GTF2F2, GTF2I, GTF3C1, HCFC1, HIRIP3, HMG20A, KCTD15, LIG3, MAP2K3, MAU2, MAZ, MBD3, MCM10, MCM2, MCM3, MCM4, MCM5, MCM6, MCM7, MCM9, MED1, MED15, MED20, METTL3, MORC2, MSL2, MTBP, MUTYH, NELFA, NFATC2IP, NFIC, NSL1, NSMCE2, ORC2, OTUB1, PAF1, PCBP1, PCNA, PDS5A, PGK1, PGP, PIAS1, PIAS4, POLA1, POLA2, POLD1, POLD2, POLD3, POLE, POLE2, PPIL2, PPP1R10, PPP1R8, PRIM1, PRIM2, RAD50, RAD9A, RBM27, RFC1, RFC4, RFC5, RFWD3, RNASEH2B, RNF40, RNGTT, RPA2, RPA3, RSF1, S100A11, SAMHD1, SART1, SEPHS1, SKP1, SLFN5, SPDL1, SSRP1, SUMO2, SUPT16H, SYMPK, TCEA1, TFAP4, THOC6, TIMELESS, TKT, TLK2, TOPBP1, TRAIP, TSEN34, TXN, U2SURP, UBE2M, UBN2, UHRF1, USP34, USP39, USP5, USP7, WIZ, YY1, ZC3H11A, ZNF280B, ZNF629

Column: NIHMS1543783-supplement-11.xlsx-Sheet1-Unnamed_5
Caption: 264 knockdowns resulted in sensitivity to at least one drug and 90 caused resistance (**Table S8**)
Genes (56): ACP1, AIP, ATR, ATRIP, BRD3, CDK9, CHAF1B, CHD1, CLSPN, CUL3, DNAJC9, EXOSC4, FOXP1, GPKOW, GTF2B, GTF2F2, HSPA4, INTS4, INTS9, IWS1, LIG3, MBD3, MCM10, MED1, MTA1, MTREX, MUTYH, NAMPT, NUDT5, PGP, PIAS4, PNKP, POLA2, POLD1, PPP1R10, PPP1R8, RAD9A, RBM4, RFC5, RNASEH2C, RNGTT, RTF1, SSRP1, SUPT16H, TBP, TCEA1, TIMELESS, TRIM28, UBE2M, UBN2, UHRF1, XRCC5, ZC3H11A, ZC3H4, ZNF384, ZNF721

Column: NIHMS1543783-supplement-11.xlsx-Sheet1-Unnamed_6
Caption: 264 knockdowns resulted in sensitivity to at least one drug and 90 caused resistance (**Table S8**)
Genes (8): ATR, ATRIP, CLSPN, CUL3, POLD1, RAD9A, TIMELESS, USP7

Column: NIHMS1543783-supplement-11.xlsx-Sheet1-Unnamed_7
Caption: 264 knockdowns resulted in sensitivity to at least one drug and 90 caused resistance (**Table S8**)
Genes (197): AAMP, ACP1, AHCY, AIP, APEX2, ATAD5, ATP6V1C1, ATR, ATRIP, BLM, BOLA2, BRD3, BRD4, BTAF1, CBX2, CCNA2, CDC5L, CDC7, CDC73, CDK1, CDK11B, CDK2, CFDP1, CHAF1A, CHAF1B, CHD1, CHD1L, CHD8, CLIC4, COPE, COPS2, COPS4, COPS5, COPS6, CSE1L, CSNK2A1, CUL3, CUX1, DCAF1, DCUN1D5, DDB1, DDX41, DDX42, DHX15, DHX16, DHX38, DIS3, DMAP1, DNAJA2, DNAJC9, DNMT1, DTL, EEFSEC, EIF5A, ELAC2, ESCO2, EXOSC2, EXOSC4, EXOSC9, FANCA, FBXO22, FOXP1, GALK1, GCFC2, GINS2, GLO1, GMPS, GPKOW, GPS1, GTF2B, GTF2E2, GTF2F1, GTF2F2, GTF3C1, GTF3C5, HCFC1, HIRA, HIRIP3, INTS4, INTS7, INTS9, IRF2BP1, KIN, KLF16, LIG1, LIG3, LIN54, MAP2K3, MAU2, MAZ, MBD3, MCM2, MCM3, MCM5, MCM7, MDN1, MED1, MED20, MLH1, MTA1, MTA2, MTREX, MUTYH, NACC1, NAMPT, NFATC2IP, NFIC, NR2F1, NSMCE2, NSMCE4A, NUDT5, ONECUT3, ORC6, PAF1, PAPSS2, PARP2, PCNA, PGP, PIAS4, PLAA, POLA1, POLA2, POLB, POLD1, POLE2, POLR3B, PPA1, PPIL2, PPP1R10, PPP1R8, PRIM1, PRIM2, PSMC3, PSME3IP1, RAD21, RAD50, RAD9A, RB1, RBBP4, RBBP8, RBM12, RBM27, RFC4, RFC5, RNASEH2A, RNASEH2C, RNF168, RNF2, RNF40, RNGTT, RPA2, RPA3, RREB1, RTF1, S100A11, SART1, SKP1, SLF1, SLX4, SMARCAL1, SMC1A, SMC3, SMC5, SMC6, SMTN, SNAPC4, SSB, SSRP1, STAT1, SUPT16H, SUPT6H, SYMPK, TBP, TIMELESS, TKT, TLK2, TONSL, TOP3A, TP53, TRAIP, TRIM28, TRRAP, TSEN34, U2SURP, UBE2I, UBE2M, UBN2, UHRF1, USP34, USP39, USP7, WDHD1, WDR48, WIZ, XRCC5, YY1, ZNF148

Column: NIHMS1543783-supplement-11.xlsx-Sheet1-Unnamed_9
Caption: 264 knockdowns resulted in sensitivity to at least one drug and 90 caused resistance (**Table S8**)
Genes (34): ACSS2, AQR, CGGBP1, CIAPIN1, CTR9, CWC22, DDX23, DNAJB1, DUSP23, EIF4A3, ERCC1, IK, MAT2A, PAPOLA, PHC2, PRPF4, PRPF6, PSMA5, PSMC4, RACGAP1, RFC3, RPA1, RUVBL2, SF3A1, SF3B2, SMU1, SNRNP200, SRRT, SUPT5H, TALDO1, THOC2, UBA1, VCP, ZNF207

Column: NIHMS1543783-supplement-5.xlsx-A_-_Nascent_DNA_enriched-Unnamed_1
Caption: t test, we found 713 of these proteins are significantly enriched on nascent DNA (**Table S2A**)
Genes (456): AAMP, ABCD2, ACAA1, ACLY, ACSS2, AGAP3, AHCY, AHSA1, AIP, ALDOA, ANLN, ANXA1, ANXA11, ANXA5, APEX2, API5, APTX, AQR, ARIH2, ASF1B, ASNS, ATAD5, ATM, ATR, ATRIP, ATXN10, BAZ1B, BBX, BLM, BOLA2, BPTF, BRAT1, BRD2, BRD3, BRD4, BRIP1, BTAF1, BUB3, BUD31, C6orf58, C9orf78, CAND1, CASP2, CBR1, CBX1, CBX2, CBX3, CBX5, CCAR1, CCN6, CCNA2, CDC37, CDC45, CDC5L, CDC7, CDC73, CDK1, CDK2, CDK5, CDK6, CDK7, CDK9, CDYL, CFDP1, CHAF1A, CHAF1B, CHD1, CHD1L, CHD4, CHD8, CHEK2, CLIC1, CLIC4, CLSPN, CMTR1, COASY, COPE, COPS4, COPS5, COPS6, CPNE1, CPNE3, CSE1L, CSN2, CSTF3, CTBP1, CTBP2, CTR9, CUL1, CUL2, CUL3, CUL4A, CUL4B, CUL5, CUX1, CWC22, CWF19L1, DCAF1, DCUN1D5, DCXR, DDB1, DDHD1, DDX1, DDX23, DDX41, DDX42, DDX46, DFFA, DHX15, DHX16, DHX38, DHX40, DHX8, DIS3, DMAP1, DNMT1, DSCC1, DTD1, DTL, DUS1L, DUS3L, DUT, ECPAS, ECT2, EEFSEC, EHMT1, EHMT2, EP400, ERCC1, ERCC2, ERCC3, ERCC4, ERCC6, ESCO2, EXO1, EYA3, EYA4, FANCA, FANCG, FANCI, FBXO22, FEN1, FKBP4, FKBP5, FOXK1, FOXK2, FOXP1, GALK1, GCFC2, GINS3, GINS4, GLRX3, GPKOW, GRB2, GRHPR, GSTP1, GTF2B, GTF2I, HAT1, HCFC1, HDAC1, HDAC2, HELLS, HIC2, HIRA, HLTF, HMCES, HMGB1, HMGB3, HNRNPD, HUWE1, IDI1, ILKAP, INTS10, INTS12, INTS7, INTS9, IPO5, IPO7, IPO9, ITGAM, IWS1, JADE3, KAT2A, KDM1A, KDM3B, KIF2A, KIF4A, KIFC1, KIN, KLF16, LARP7, LDB1, LIN54, MASTL, MAT2B, MAU2, MAZ, MBD3, MCM10, MCM2, MCM3, MCM4, MCM5, MCM6, MCM7, MCM8, MCM9, MCMBP, MDN1, MED1, MED15, MED20, MED23, MED24, MLH1, MMS19, MOB1B, MORC2, MORC3, MRE11, MSH2, MSH3, MSH6, MSL2, MTA1, MTA2, MTAP, MTBP, MTREX, MUTYH, NACC1, NACC2, NAMPT, NASP, NBN, NCOR2, NDRG1, NELFA, NFIC, NLE1, NME2, NOSIP, NPLOC4, NQO1, NR2C2, NSL1, NSMCE3, NSMCE4A, NUCKS1, NUDT5, NXN, ORC2, ORC3, ORC4, ORC5, ORC6, OTUB1, PAF1, PARG, PARP1, PARP12, PARP2, PCBP1, PCBP2, PCLAF, PCNA, PCNP, PDE12, PDS5A, PEBP1, PFDN2, PGK1, PGP, PHC2, PHF14, PHF8, PHGDH, PIAS1, PIAS2, PIAS3, PIAS4, PIN1, PKN2, PML, PMM2, PMS1, PNKP, POGZ, POLR3B, PPIA, PPID, PPIH, PPIL2, PPIL4, PPM1G, PPME1, PPP1CA, PRCC, PRDX1, PRDX2, PRDX5, PRDX6, PRKDC, PRMT1, PRPF19, PRPF31, PSMC3IP, PSMD2, PSMD8, PSME3, PSMG1, PTBP1, PUS7, PYGL, RAD18, RAD21, RAD50, RAD9A, RB1, RBBP4, RBBP7, RBBP8, RBM12, RBM17, RBM22, RBM26, RBM27, RBM39, RBM4, RECQL5, RFC1, RFC2, RFC3, RFC4, RFC5, RFWD3, RNF20, RNF40, RPP30, RREB1, RSF1, RTCA, RTCB, RTF1, RTF2, RTRAF, SAE1, SART3, SATB1, SBDS, SBNO1, SCAF8, SCML2, SDE2, SET, SF3A1, SF3A3, SF3B1, SF3B2, SF3B3, SIMC1, SIN3A, SIX2, SIX4, SKP1, SLF1, SLF2, SLFN5, SLX4, SMC1A, SMC1B, SMC2, SMC3, SMC4, SMC5, SMC6, SMTN, SMU1, SNRPD2, SNW1, SPRTN, SPTLC2, SRBD1, SRP14, SRRT, SSRP1, STAT1, STAT3, STIP1, SUMO2, SUPT5H, SUPT6H, SYMPK, TBCB, TBP, TCAF1, TCEA1, TCF20, TFAP4, THOC2, THOC6, TKT, TLE3, TLK1, TLK2, TOE1, TOMM34, TONSL, TOP1, TOP2A, TOP2B, TOP3A, TP53, TRAIP, TRIM24, TRIM28, TRMT1, TRRAP, TRUB1, TSEN34, TTC4, TWNK, TXNL1, TXNRD1, U2SURP, UBA1, UBE2I, UBE2M, UBE2T, UBN2, UBP1, UBQLN2, UBR5, UBTF, UGDH, UHRF1, UNG, VBP1, WAPL, WDHD1, WDR4, WDR48, WDR70, WDR82, WIZ, XPO5, XPOT, XRCC1, XRCC3, XRCC5, XRCC6, ZC3H4, ZNF24, ZNF3, ZNF35

Column: NIHMS1543783-supplement-5.xlsx-B_-_Nascent_DNA_depleted-Unnamed_1
Caption: t test, we found 713 of these proteins are significantly enriched on nascent DNA (**Table S2A**)
Genes (83): AAAS, AATF, AHCTF1, BRD1, CEBPZ, CENPV, DDOST, DDX18, DDX21, DDX27, DDX31, DDX50, DDX54, DHX33, EBNA1BP2, EMD, ESYT1, H1-0, H1-10, H2AC25, H2AX, H2AZ1, HNRNPR, HSPB8, IMP3, KRR1, LBR, LEMD2, LEMD3, LMNA, LMNB1, LMNB2, MAK16, MBD1, MCM3AP, NCOA5, NDC1, NOC3L, NOL10, NOL6, NOP2, NSA2, NUP35, NUP54, NUP58, NUP85, NUP93, NUP98, PBRM1, PDCD11, PDIA6, PHIP, PRDX4, PUM3, RAB14, RBMX, RBP2, RCL1, RPF1, RPF2, RPN1, RRP1B, RRS1, SACM1L, SAFB, SAFB2, SLTM, SRPRA, SRPRB, SUN1, SUN2, SYNE2, TBL3, TECR, TPR, UTP15, UTP23, UTP3, VAPA, WDR43, WDR46, WDR74, ZNF22

Column: NIHMS1543783-supplement-9.xlsx-Sheet1-Unnamed_1
Caption: proteins with a median log2 ratio ≥ 0.5 that could be possible false negatives (**Table S6**)
Genes (519): AAR2, AASDH, ACADM, ACOT2, ACTL8, ADH5, ADK, ADNP, ADNP2, AFF4, AHDC1, AKT1, AKT2, ANXA8, ARF1, ARL2, ARMC5, ARMC8, ARNT, AS3MT, ASB3, ASH2L, ASXL2, ATAD2, ATE1, ATF1, ATG4B, ATRX, BAG1, BAG2, BAG5, BANF1, BAP1, BAZ1A, BCAS2, BCCIP, BCL3, BCL7A, BCOR, BLVRB, BMI1, BPNT1, BRCA1, BRD8, BRF2, BROX, BRWD1, C1D, CALM1, CAND2, CASZ1, CBS, CBX4, CCDC88C, CCL26, CCNC, CCND1, CCNE2, CCNH, CCNK, CCNT1, CCNT2, CD151, CD44, CDC16, CDC20, CDC23, CDC40, CDCA4, CDCA7, CDK4, CDX2, CDYL2, CEBPB, CENPE, CENPH, CHD2, CHD3, CHD6, CHD9, CHEK1, CHTF8, CIC, CLP1, CMBL, CMTR2, CNNM2, COPS7A, CORO7, COTL1, COX5A, COX6C, CPNE2, CPSF3, CRADD, CREB1, CRIP1, CRTC3, CSN3, CSNK2B, CSRP1, CTC1, CTDP1, CTH, CWC15, CWC27, DACH1, DBF4, DBR1, DCAF4, DCAF5, DCK, DCPH1, DCPS, DCTD, DCUN1D1, DDB2, DDX11, DDX20, DDX59, DFFB, DGKD, DHFR, DHRS4, DHX34, DHX35, DLX2, DNA2, DNMBP, DOCK7, DOK6, DPH1, DR1, DSN1, DTWD1, DUS2, DUS3L, E2F6, E2F8, ECI2, EIF1B, ELF2, ELL, ELOB, ELOC, EMSY, EP300, EPC2, ESRRA, ESS2, ETAA1, FADD, FAN1, FANCB, FANCC, FANCE, FANCL, FANCM, FBH1, FBXL6, FBXO11, FBXO21, FBXO7, FDPS, FER, FHL1, FNBP4, FOXC1, FOXJ3, FTO, GABPA, GAK, GALE, GID8, GLTP, GMEB1, GMEB2, GMPPB, GNL3L, GNPNAT1, GPX4, GRHL2, GRIK5, GSDMA, GSTM3, GTSE1, GTSF1, HBZ, HDAC3, HINT1, HJURP, HPF1, HSF1, HUS1, ID1, IGBP1, IKZF5, ILK, INO80, INTS5, INTS8, IPO11, IPO13, IPO8, ISG15, ISY1, KAT5, KAT6A, KAT8, KDM1B, KDM2B, KDM3A, KDM4B, KDM5C, KDM8, KHDC4, KIF5A, KIFBP, KLHL7, KNL1, KPLCE, KRIT1, KYNU, LENG8, LEO1, LIN9, LRWD1, LSM4, MAFF, MAFG, MAFK, MAX, MBD2, MBD4, MCRS1, MECOM, MED16, MED19, MED27, MED4, MED8, MEIS2, MEMO1, MIER1, MIER3, MIF, MKLN1, MNX1, MRI1, MRNIP, MTA3, MTPN, MYG1, MYH6, MYSM1, NAA25, NAB1, NAB2, NAGK, NCBP1, NCOA2, NCOA3, NCOR1, NEDD8, NELFB, NELFE, NEMF, NF1, NFIA, NFIX, NIN, NIPBL, NIT2, NKTR, NME7, NNMT, NR2F6, NR3C1, NRDC, NSD3, NSRP1, NUDT16L1, OGFR, OGT, OSGEP, OTUD5, OTX1, OXSR1, PAXX, PBK, PCF11, PCGF2, PCIF1, PDCD4, PDCL3, PDXK, PELO, PFDN5, PFDN6, PGM2, PGM3, PHAX, PHC1, PHC3, PHF20, PHF3, PHRF1, PIGR, PIR, PLCB3, PLEK2, PMS2, POLH, POLK, POLR2L, POLR3C, POLR3D, POLR3E, POP7, PPCS, PPIE, PPIL1, PPM1A, PPP4C, PPP4R2, PPP6R3, PPWD1, PRAME, PRC1, PREX2, PRPF18, PRRX1, PSMA8, PSMD4, PSMD7, PSME1, PSME4, PSMG3, PTGR1, PTOV1, PTPA, PUF60, QDPR, RAD1, RAD17, RAD54L2, RADX, RANGRF, RBBP5, RBL1, RBM23, RBM33, RBM42, RBM45, RBPJ, RBX1, RCOR1, REST, REV3L, REXO1, RFX1, RFX3, RFXAP, RGS10, RGS3, RHEB, RIF1, RIOX2, RMI1, RNF4, RPE, RPP14, RPP21, RPRD2, RSBN1, RTEL1, RUNX1, RUNX3, RXRB, S100A6, SAAL1, SAMD1, SAP30, SATB2, SCO2, SCRN1, SDSL, SENP6, SEPHS2, SERPINE1, SETX, SF3B5, SGTA, SHPK, SIN3B, SIX1, SIX3, SKI, SKIL, SKP2, SLK, SMAD4, SMYD5, SNX3, SP2, SPAG7, SPART, SPDEF, SRF, SRR, SSH3, SSU72, SSX2, STUB1, SUDS3, SUGP1, SUMO3, SUPT4H1, SYNE1, TADA1, TAF1A, TAF5L, TAF6L, TASP1, TBCA, TBPL2, TBX1, TEAD1, TERF1, TGIF1, THAP4, THOC1, TICRR, TIGD2, TIPIN, TIPRL, TLE1, TLE4, TLX3, TOX4, TP53RK, TPD52L2, TPMT, TPRKB, TPT1, TRIP10, TRIR, TRIT1, TRNT1, TSEN2, TSN, TSR3, TSSC4, TTC38, TTK, UAP1, UBA3, UBE2A, UBE2K, UBE2S, UBE3A, UBE3C, UBFD1, UBL4A, UBL5, UBN1, UBOX5, UBR1, UBR3, UBR7, UBXN1, UBXN7, UCHL1, UCHL5, UCK2, UCKL1, UEVLD, UFD1, UPP1, USF2, UVSSA, VEZF1, VPS25, VPS28, VPS36, VPS45, VPS4A, VRK3, WAC, WBP11, WBP4, WDR26, WDR5, WRN, XAB2, XRCC4, ZBED5, ZBTB9, ZC3H8, ZEB1, ZEB2, ZFP30, ZGPAT, ZHX1, ZHX2, ZIC2, ZIC5, ZMIZ1, ZMIZ2, ZMYM2, ZMYM3, ZMYM4, ZMYM5, ZMYM6, ZNF28, ZNF32, ZNFX1, ZNG1F, ZPR1
